Paper: PMC9947029 (part 2 of 6)
Source: Rummagene, which extracts columns of genes from supplementary tables. Genes are given as human symbols even where the study used another organism, and not in the table's order.

Column: 125_2022_5856_MOESM2_ESM.xlsx-ESM_Table_8-Unnamed_1
Caption: The human RREB**1**  (XLSX 1002 kb)
Genes (2445): ABAT, ABCA2, ABCA3, ABCA4, ABCB1, ABCB9, ABCC1, ABCC4, ABHD15, ABHD6, ABI2, ABLIM1, ABR, ABRAXAS1, ABTB2, ACO2, ACOT11, ACOT13, ACOXL, ACP7, ACSL3, ACSL6, ACTL6B, ACTN3, ACVR1C, ADAM10, ADAM12, ADAM15, ADAM19, ADAM22, ADAM23, ADAMTS2, ADAMTS5, ADAMTS6, ADAMTSL1, ADAP2, ADAR, ADARB2, ADCY3, ADCYAP1, ADD2, ADGRA2, ADGRA3, ADGRB2, ADGRB3, ADGRF3, ADGRG1, ADI1, ADIPOR1, ADISSP, ADORA1, ADPRH, ADRA2A, ADRM1, AEBP1, AFAP1, AFAP1L2, AFF3, AGA, AGPAT4, AGRN, AHR, AKAP12, AKAP19, AKAP6, AKIRIN1, AKNA, AKR1B1, AKR1C4, AKT3, ALDH1A1, ALDH5A1, ALDOA, ALK, ALKBH5, ALOX15, ALOX5, ALS2CL, ALYREF, AMACR, AMER2, AMHR2, AMIGO1, AMOTL1, AMPD2, ANAPC11, ANGPT4, ANK2, ANK3, ANKDD1A, ANKFN1, ANKRD13B, ANKRD2, ANKRD6, ANO6, ANTXR1, ANTXR2, ANXA10, ANXA4, ANXA5, ANXA6, ANXA7, AOX1, AP2B1, AP5S1, APBA1, APBB1, APBB2, APC2, APCDD1, APIP, APLF, APLN, APLP1, APMAP, APOB, APOL2, APP, APPL2, ARAP2, ARAP3, ARF5, ARFGEF3, ARHGAP10, ARHGAP18, ARHGAP23, ARHGAP30, ARHGAP31, ARHGAP33, ARHGAP44, ARHGAP6, ARHGAP9, ARHGEF10, ARHGEF16, ARHGEF17, ARHGEF26, ARHGEF28, ARHGEF3, ARHGEF35, ARHGEF4, ARHGEF40, ARL10, ARL4C, ARL4D, ARL6IP6, ARMC10, ARMCX2, ARNT2, ARPC5, ARRB2, ARRDC4, ARSK, ARSL, ARVCF, ASAP3, ASCL2, ASF1B, ASIC1, ASIC2, ASIC4, ASMTL, ASPDH, ASPH, ASPHD1, ASPHD2, ASPNAT, ASRGL1, ASS1, ASTN1, ASTN2, ATCAY, ATF1, ATG16L2, ATG2A, ATG5, ATL1, ATP1A1, ATP1A3, ATP1B1, ATP1B2, ATP2C2, ATP5PD, ATP6AP1, ATP6V0E2, ATP6V1B2, ATP8A1, ATP8A2, ATP8B2, ATRN, ATRNL1, ATRX, ATXN7L1, AUTS2, AXIN2, B3GALT1, B3GALT2, B3GALT5, B3GAT1, B4GALNT1, B4GALNT4, BAALC, BACH2, BAG2, BAIAP2, BAIAP3, BANF1, BAZ1A, BBS4, BBS5, BBX, BCAP29, BCAS4, BCCIP, BCL2L1, BCL2L12, BCL7B, BCO1, BCR, BEGAIN, BEX1, BEX2, BEX3, BEX4, BEX5, BHMT, BICD1, BICDL2, BIK, BIN1, BKGD, BLCAP, BLOC1S5, BLZF1, BMERB1, BMP5, BMP8B, BOLA1, BRAF, BRD3OS, BRINP1, BRINP2, BRIP1, BRSK1, BTBD3, BTBD8, BTN1A1, C11orf71, C11orf87, C12orf75, C14orf132, C16orf54, C1QL1, C1orf21, C22orf42, C2CD4A, CA11, CA8, CABP7, CACHD1, CACNA1B, CACNA1C, CACNA1D, CACNA1E, CACNA1G, CACNA2D1, CACNA2D2, CACNB1, CACNB3, CACNB4, CACNG4, CACNG7, CADM1, CADPS2, CALCOCO2, CALHM2, CALY, CAMK1D, CAMK2A, CAMK2B, CAMK2N1, CAMK4, CAMKK1, CAMKV, CAMLG, CAMSAP2, CAMTA1, CAND2, CAPN13, CAPN2, CAPZA1, CARD10, CARD6, CARMIL3, CARNMT1, CARTPT, CASKIN1, CASP4, CASP6, CAST, CAVIN4, CBLN1, CBLN2, CC2D2A, CCDC117, CCDC136, CCDC181, CCDC184, CCDC198, CCDC25, CCDC28B, CCDC50, CCDC59, CCDC68, CCDC74A, CCDC74B, CCDC85A, CCDC85C, CCDC88C, CCDC91, CCDC92, CCNA1, CCNE2, CCNG1, CCNG2, CCNP, CCS, CCSER1, CD14, CD164, CD200, CD274, CD302, CD44, CD58, CD59, CD81, CD82, CD9, CD99, CDAN1, CDC42EP3, CDC42SE1, CDC6, CDCA7L, CDCP1, CDH1, CDH12, CDH18, CDH6, CDH8, CDHR1, CDHR2, CDHR3, CDIP1, CDK18, CDK2, CDK5R1, CDK5R2, CDS1, CDS2, CDT1, CELF3, CELF4, CELF5, CELSR2, CEMIP, CEMIP2, CEND1, CENPK, CENPN, CENPQ, CEP126, CEP170, CERK, CERKL, CERS1, CES5A, CFAP276, CFAP299, CFAP300, CFAP36, CFLAR, CGB7, CGGBP1, CGREF1, CHAF1A, CHAMP1, CHD5, CHD9, CHGB, CHL1, CHPF2, CHRAC1, CHRDL1, CHRNA1, CHRNA5, CHST1, CHST11, CHST2, CIB1, CILK1, CITED2, CKAP4, CKMT1A, CLASP2, CLCN4, CLDN18, CLDN9, CLIC4, CLIC5, CLIP3, CLIP4, CLMP, CLN8, CLRN3, CLSTN1, CLSTN2, CLSTN3, CLU, CLVS2, CMBL, CMIP, CMPK1, CMTM3, CMTM6, CNFN, CNGA3, CNGA4, CNGB1, CNKSR2, CNKSR3, CNNM1, CNNM2, CNOT7, CNOT8, CNP, CNRIP1, CNTN3, CNTNAP2, CNTNAP4, COASY, COBLL1, COG5, COL18A1, COL19A1, COL21A1, COL22A1, COL27A1, COL4A5, COL5A2, COL6A1, COL6A2, COL7A1, COL9A2, COMMD7, CORO1A, CORO2B, COX5A, COXFA4, CPA1, CPAMD8, CPEB4, CPLX2, CPM, CPNE4, CPNE5, CPNE7, CPT1C, CPTP, CRACR2B, CRISP2, CRMP1, CRYBA2, CRYBG3, CRYM, CSRNP2, CSRNP3, CSRP1, CST3, CTDSP1, CTIF, CTNNA2, CTNND2, CTSA, CTSV, CTTNBP2NL, CTXN1, CX3CL1, CYB561A3, CYB561D1, CYB5R1, CYFIP2, CYP27A1, CYP2U1, CYP46A1, CYREN, CYS1, DAB1, DAB2IP, DACH1, DACH2, DACT1, DACT3, DAGLA, DAP, DAPL1, DAZAP2, DBN1, DCDC1, DCHS1, DCLK1, DCLK2, DCPH1, DCTN1, DCX, DDHD1, DDHD2, DDR1, DDT, DDX59, DEK, DENND6B, DEPP1, DERA, DERL3, DET1, DGAT2, DGKA, DGKE, DGKI, DGLUCY, DHFR, DHRS2, DHRS3, DHRS7B, DHRSX, DHX40, DIPK1B, DIPK2A, DIRAS2, DIRAS3, DISP3, DIXDC1, DKK3, DLG4, DLG5, DLGAP3, DLK1, DLK2, DLL4, DMKN, DMRT2, DMRTA1, DMTN, DNAAF9, DNAH1, DNAI3, DNAJB5, DNAJC12, DNAJC18, DNAJC22, DNAJC3, DNAJC6, DNAJC9, DNHD1, DNM1, DNM3, DNMBP, DOCK10, DOCK11, DOCK8, DOK4, DOK6, DONSON, DOP1A, DPEP1, DPF1, DPP4, DPP6, DPY19L2, DPYSL2, DPYSL5, DR1, DRAM1, DRC1, DRD2, DSC2, DSCAM, DSEL, DSG2, DST, DSTYK, DTD1, DTNA, DTX1, DTX3L, DTYMK, DUSP10, DUSP16, DUSP22, DUSP26, DUSP4, DUSP6, DUSP8, DYNC1H1, DYNC1I1, DYNC2H1, DYNC2I1, DYNC2I2, DZIP1, E2F1, E2F5, E2F7, EBF3, EBF4, ECI1, ECRG4, ECSIT, EDA, EDEM2, EDN3, EEA1, EEF1A2, EFHB, EFNA5, EFNB1, EFNB3, EHBP1, EHBP1L1, EHD3, EHHADH, EIF4E3, EIF4G3, ELAPOR1, ELAPOR2, ELAVL2, ELAVL3, ELAVL4, ELF1, ELF2, ELFN2, ELMO2, ELMOD1, ELOVL4, ELOVL6, ELP1, ELP4, EMC10, EMILIN3, EML2, EML3, EML6, ENAM, ENC1, ENDOD1, ENHO, ENO2, ENOSF1, ENOX1, ENPP2, ENTPD1, ENTPD4, ENTREP3, EPB41L1, EPB41L3, EPB41L5, EPDR1, EPHB1, EPHB2, EPS15, EPSTI1, ERC1, ERI1, ERI2, ERICH3, ERICH5, ERLN, ESAM, ESCO2, ESPNL, ESRP2, ESRRG, ESYT1, ESYT2, ETFA, ETFRF1, ETS1, EXO1, EXOSC10, EZH2, EZR, F10, F2RL1, F3, FA2H, FAIM2, FAM107B, FAM120A, FAM131A, FAM131B, FAM131C, FAM135B, FAM13C, FAM168B, FAM169A, FAM171A2, FAM171B, FAM20A, FAM216A, FAM229B, FAM234B, FAM3C, FAM43A, FANCG, FANCI, FASTKD1, FAT1, FAXC, FBLN5, FBXL16, FBXL3, FBXO2, FBXO22, FBXO32, FBXO44, FBXW11, FBXW7, FCGBP, FCGRT, FCHO1, FCHO2, FCHSD1, FGD4, FGF14, FGF2, FGF5, FGFR1, FGFR4, FHIP1B, FHL1, FHOD3, FIG4, FIGN, FITM2, FKBP10, FKBP9, FKRP, FLNA, FLNB, FMC1-LUC7L2, FMN2, FMNL1, FNBP1L, FNDC10, FNDC11, FNIP2, FOXA3, FOXJ1, FOXM1, FOXN3, FOXO6, FOXP2, FRAS1, FRK, FRMD4A, FRMD5, FRMPD3, FRMPD4, FRRS1, FRRS1L, FRY, FSD1, FSD1L, FSTL1, FTCD, FUNDC2, FURIN, FUT1, FUT8, FUT9, FXYD6, FZD1, FZD5, FZD6, FZD7, GAB3, GABBR1, GABRB3, GABRG2, GABRQ, GAD1, GAL3ST3, GALM, GALNS, GALNT13, GALNT14, GALNT16, GALNT18, GALNT3, GALNT7, GAP43, GAREM1, GAREM2, GAS2, GAST, GBE1, GC, GCA, GCHFR, GCNT1, GCNT3, GCNT4, GDAP1L1, GDF11, GDI1, GDPD1, GEM, GGCX, GGT7, GHR, GIT1, GJD2, GLE1, GLP1R, GLRA3, GLS2, GLYCTK, GMNN, GMPR, GNAI1, GNAZ, GNB3, GNG2, GNG5, GOLGA4, GOLPH3L, GOLT1A, GPBAR1, GPC2, GPC3, GPD2, GPLD1, GPM6B, GPN3, GPR108, GPR119, GPR137B, GPR137C, GPR143, GPR162, GPR173, GPR179, GPR27, GPR37, GPR52, GPR68, GPR85, GPRASP1, GPRASP2, GPRASP3, GPRIN2, GPSM1, GPX2, GPX4, GRAMD1B, GRAP2, GRB10, GRIA2, GRIA4, GRIK3, GRIK5, GRIN2A, GRIP2, GRK5, GRM1, GRM2, GRN, GRPEL2, GRPR, GSDMD, GSN, GSPT2, GSTK1, GSTO2, GTF2H5, GTF3C6, GTPBP6, GUCD1, GUCY1A2, GUF1, GUSB, H1-2, H2AJ, H2AZ1, H2BC11, H3-3B, H6PD, HABP4, HACL2, HAL, HAP1, HAT1, HCAR1, HCN1, HCN3, HCN4, HDAC7, HDAC9, HDHD2, HEBP2, HEG1, HELZ2, HERC2, HERC5, HES6, HEXIM1, HFE, HIBCH, HIP1, HIPK2, HIVEP2, HK1, HLA-F, HLCS, HLF, HMGN1, HMGN2, HMGN3, HMGN5, HMSD, HNF4A, HNRNPF, HOMER2, HOOK1, HOPX, HOXB7, HPCAL4, HPSE, HROB, HS2ST1, HS3ST1, HS3ST3B1, HS6ST1, HSD11B1L, HSDL2, HSPB8, HSPE1, HTATIP2, HTR7, HUNK, IAPP, ICA1L, ICAM1, IDE, IDS, IER5, IFI27L2, IFI6, IFIH1, IFIT1, IFNAR2, IFT25, IFT70A, IGDCC4, IGF2R, IGFBP2, IGFBP4, IGFBP5, IGFBPL1, IGFL4, IGSF9, IGSF9B, IKBKE, IL13RA1, IL13RA2, IL17RB, IL17RC, IL22RA1, IL6ST, IL7, IMMP2L, INA, INPP1, INSM1, INTS14, INTS6, IP6K2, IQSEC1, IQSEC2, IQSEC3, IQUB, IRF2, IRX2, ISL1, ISOC1, ITGA1, ITGA3, ITGA7, ITGB1, ITGB8, ITM2C, ITPRID2, ITSN1, JAKMIP1, JAKMIP2, JAM2, JAM3, JPH4, JPT1, KANK2, KAT2A, KAT6B, KATNAL1, KAZN, KCNA2, KCNA3, KCNA5, KCNAB1, KCNAB2, KCNB1, KCNC1, KCNC2, KCNC4, KCND1, KCNH1, KCNH2, KCNH3, KCNH4, KCNH6, KCNJ6, KCNJ9, KCNK10, KCNK12, KCNK15, KCNK16, KCNK3, KCNMA1, KCNMB4, KCNN3, KCNQ2, KCNT1, KCNV1, KCTD11, KCTD16, KCTD17, KIAA0040, KIAA0319, KIAA0930, KIAA1614, KIAA1671, KIDINS220, KIF13A, KIF16B, KIF1B, KIF1C, KIF21A, KIF21B, KIF2A, KIF3A, KIF3C, KIF5A, KIF5C, KIF7, KIFAP3, KIRREL3, KITLG, KIZ, KLF12, KLF13, KLF5, KLF7, KLHDC7A, KLHDC8A, KLHDC8B, KLHL14, KLHL2, KLHL21, KLHL29, KLHL41, KLHL42, KLHL5, KMT5A, KNDC1, KPNA4, KREMEN1, KRT10, KRT40, KRTAP5-5, KSR1, KSR2, KY, L1CAM, LAMB3, LAMP3, LAMP5, LARGE1, LARP6, LAYN, LCA5, LDB3, LDHB, LDLRAD1, LDLRAD3, LDLRAP1, LEPROTL1, LGALS2, LGALS3BP, LGALS8, LGI2, LGI3, LGR4, LHX2, LIFR, LIMCH1, LIN7A, LINGO1, LINGO2, LIPC, LIPE, LIPG, LITAF, LLGL2, LMF2, LMNB1, LMO1, LMTK1, LMTK3, LONRF2, LOXL3, LOXL4, LPCAT2, LPCAT3, LPCAT4, LPIN1, LPIN2, LPIN3, LPP, LRATD1, LRATD2, LRCH2, LRIG3, LRP1, LRP12, LRP4, LRP8, LRRC14, LRRC4, LRRC42, LRRC43, LRRC49, LRRC4B, LRRC75A, LRRC8C, LRRCC1, LRRFIP1, LRRN2, LRRN3, LRRTM3, LRSAM1, LSAMP, LTBP1, LTBP3, LTBR, LUZP2, LYPLA1, LZTS1, MAF, MAF1, MAGED1, MAGEE1, MAGEE2, MAGEH1, MAGEL2, MAGI2, MAGOH, MAK16, MAMDC2, MAML1, MAML2, MAML3, MAN1A1, MANSC1, MAP1A, MAP1B, MAP1LC3A, MAP2, MAP3K12, MAP3K20, MAP6, MAP7D1, MAP7D2, MAPK10, MAPK3, MAPK8IP2, MAPK8IP3, MAPKAP1, MAPRE2, MAPRE3, MAPT, MARCHF6, MARK1, MARVELD3, MAST1, MAST3, MAST4, MATN2, MAZ, MBD2, MBNL1, MBNL2, MBNL3, MBOAT2, MCCC2, MCF2L, MCF2L2, MCTP1, MCUB, MDFIC, MDK, ME1, MECOM, MED10, MED12L, MEF2D, MEGF8, MEIS3, MEPCE, METRN, METTL25, METTL3, MEX3A, MEX3B, MFSD2A, MFSD6, MGAT3, MGAT4A, MGAT5, MICAL1, MICAL2, MICU3, MID1, MIOX, MISP, MITF, MLLT11, MLLT6, MMP11, MMP14, MMP16, MMP17, MMP2, MMP24, MNS1, MOB1A, MOCS2, MORN4, MOSPD2, MPC1, MPP2, MPV17L2, MRAP2, MRPL17, MRPL28, MRPS15, MS4A8, MSI2, MSS51, MSX1, MTA3, MTCH1, MTCL1, MTCL2, MTHFD2L, MTMR11, MTMR6, MTSS1, MTSS2, MTURN, MTUS2, MTX2, MUC12, MUC15, MVB12A, MYC, MYCBP, MYCL, MYH10, MYH7, MYL12A, MYO10, MYO15B, MYO19, MYO1B, MYO1C, MYO5A, MYO5B, MYO5C, MYO7A, MYO7B, MYOCD, MYOM1, MYOM3, MYT1L, NAA38, NAA40, NAB2, NACAD, NADK, NADK2, NAGA, NALCN, NALF1, NAP1L3, NAP1L5, NAPB, NAPEPLD, NAPG, NAV1, NAV2, NAV3, NAXE, NBEA, NBN, NCAM1, NCKAP5, NCKIPSD, NCR3LG1, NCS1, NDFIP1, NDFIP2, NDN, NDRG4, NDST1, NDST3, NDUFV3, NEB, NEBL, NECAB2, NECAP1, NECTIN1, NECTIN3, NEDD1, NEDD4L, NEFL, NEFM, NEGR1, NETO1, NEURL1B, NEUROD1, NFASC, NFE2L2, NFKB1, NFKB2, NFKBIZ, NGLY1, NHS, NIPAL1, NIPAL2, NIPSNAP1, NKAIN1, NKX6-3, NLGN2, NLGN3, NLGN4Y, NLRP1, NMI, NMNAT2, NMRK1, NNAT, NOC2L, NOL4, NOL4L, NOS3, NOTCH3, NOTUM, NOVA1, NOVA2, NPDC1, NPTX2, NPTXR, NR0B1, NR2F1, NR2F2, NRBP2, NRCAM, NRG1, NRG2, NRG3, NRGN, NRIP3, NRXN1, NRXN2, NSG1, NSG2, NSMF, NT5DC1, NT5DC2, NTAN1, NTM, NTN1, NTRK3, NUB1, NUDCD2, NUDT10, NUDT11, NUDT15, NUDT4, NUMBL, NUP107, NUP37, NUP54, NWD1, NXN, NXPE3, NXT2, NYAP1, NYNRIN, OAS1, OAS3, OAT, OAZ1, OLFM2, ONECUT2, OPCML, OPHN1, OPN3, OPRM1, ORAI1, ORAI2, ORC6, OSR2, OSTF1, OXCT1, OXTR, P2RX5, P2RX6, P3H3, P3H4, P4HA1, P4HTM, PACC1, PACRG, PACSIN1, PACSIN2, PACSIN3, PADI2, PAFAH1B1, PAICS, PAK3, PAK5, PAK6, PALB2, PALLD, PALM, PALM3, PALMD, PAM, PAQR4, PARD3B, PARP14, PARP4, PARP9, PARPBP, PARVB, PATJ, PATL1, PAX4, PAX5, PAXIP1, PBLD, PBX1, PBXIP1, PCBP1, PCBP4, PCDH1, PCDH7, PCDH9, PCDHAC2, PCDHGA6, PCDHGA7, PCGF2, PCIF1, PCLAF, PCNA, PCNX2, PCP4, PCP4L1, PCSK2, PCSK9, PCYT1B, PDE10A, PDE1A, PDE4B, PDE5A, PDE8B, PDGFD, PDGFRA, PDIA4, PDLIM1, PDLIM5, PDLIM7, PDXDC1, PDXK, PDZD4, PDZK1, PDZRN3, PEG10, PEG3, PER3, PFKL, PFKM, PFKP, PGAP1, PGAP4, PGF, PGM2L1, PGP, PHACTR3, PHC2, PHF11, PHLDB1, PHPT1, PHTF2, PHYHIP, PI16, PI4K2B, PI4KA, PIANP, PIGA, PIGH, PIGN, PIGT, PIM1, PIP5KL1, PIPOX, PIR, PITPNA, PITPNC1, PITPNM1, PJA1, PKD2, PKIA, PKIB, PKN2, PLA2G4A, PLAAT3, PLAC8, PLCB4, PLCG2, PLD3, PLD5, PLEKHA1, PLEKHA2, PLEKHA4, PLEKHA6, PLEKHH2, PLEKHH3, PLEKHO1, PLIN2, PLK2, PLK4, PLOD1, PLOD2, PLPPR1, PLPPR4, PLPPR5, PLS1, PLS3, PLSCR4, PLXNA1, PLXNA2, PLXNA4, PLXND1, PMF1, PNMA1, PNMA2, PNMA3, PNMA5, PNMA8A, PNPLA5, PODXL2, POGLUT1, POGLUT3, POLA2, POLE3, POLE4, POLR1H, POLRMT, POMT2, PON1, PON2, PON3, POP4, PORCN, POU2F2, POU3F1, POU4F2, POU6F2, PPCDC, PPFIA2, PPFIA4, PPIC, PPIF, PPM1E, PPM1M, PPP1CA, PPP1R13B, PPP1R15B, PPP1R17, PPP1R1A, PPP1R9B, PPP2R2B, PPP4R4, PPT1, PRAF2, PRDX1, PRELID3B, PRICKLE1, PRIM2, PRKAB2, PRKACB, PRKAR1A, PRKAR1B, PRKAR2B, PRKCA, PRKCE, PRKCG, PRKD1, PRKD3, PRKG2, PRODH2, PRPH, PRR15L, PRRG1, PRRG4, PRRT2, PRRT3, PRSS12, PRTFDC1, PRTG, PRXL2C, PSD, PSD2, PSD3, PSMA3, PSMB8, PSMC3IP, PTCH1, PTCHD4, PTGDR2, PTGER2, PTGFRN, PTGR2, PTGS2, PTH2R, PTK7, PTMS, PTN, PTPN21, PTPRA, PTPRD, PTPRJ, PTPRK, PTPRM, PTPRN, PTPRN2, PTPRS, PTPRT, PTPRU, PURG, PXDC1, QKI, QPCT, R3HCC1, R3HDM1, RAB12, RAB15, RAB1B, RAB27A, RAB27B, RAB29, RAB30, RAB33A, RAB39B, RAB3A, RAB3C, RAB6B, RAB8B, RAB9B, RABAC1, RAD23A, RADX, RANBP1, RAP1B, RAP2A, RAP2C, RAPGEFL1, RARG, RARRES1, RASAL1, RASD1, RASGRF1, RBM17, RBM23, RBM7, RBMX2, RBP4, RCAN1, RCAN2, RCAN3, RCBTB2, RCC1, RCC2, RD3, RDH12, RDX, RECK, RECQL4, REEP1, REEP2, RELB, RELT, REM2, RESF1, RETREG1, RETSAT, REXO2, RFC2, RFC5, RFESD, RFLNA, RFNG, RFX2, RFX6, RGL1, RGMA, RGS10, RGS11, RGS16, RGS2, RGS20, RGS9, RHBDD1, RHOBTB1, RHOBTB2, RHOBTB3, RHOC, RHOU, RIC3, RIDA, RIMBP2, RIMKLA, RIMS3, RIMS4, RIN2, RIPK2, RIPPLY3, RMDN1, RNASEH2A, RND2, RNF112, RNF130, RNF138, RNF144A, RNF150, RNF157, RNF19A, RNF19B, RNF212B, RNF5, RNFT1, ROM1, RORB, RP2, RPA1, RPA2, RPGR, RPGRIP1L, RPL15, RPS6KA1, RPS6KB2, RPS6KL1, RRAS2, RREB1, RSF1, RSPH9, RTL6, RTN1, RTN2, RTN4RL1, RUBCN, RUFY3, RUNDC3A, RUNX1T1, RYK, S100A10, S100A11, S100Z, SACK1B, SACS, SAMD11, SAMD12, SAMD3, SAMD9, SARAF, SARM1, SASS6, SATB1, SAV1, SBK1, SCAF11, SCAMP3, SCAMP5, SCD5, SCG2, SCG5, SCGB2A1, SCN2A, SCN3A, SCN4B, SCRN1, SDC1, SDC2, SDC3, SDC4, SDE2, SDHAF3, SDK1, SDK2, SEC61A2, SEL1L3, SELENBP1, SELENOI, SEMA3A, SEMA4B, SEMA4C, SEMA4F, SEMA5A, SEMA6A, SEPTIN10, SEPTIN3, SERAC1, SERF2, SERINC1, SERINC2, SERPINA6, SERPINB1, SERPINE2, SERPINH1, SERPINI1, SERTAD4, SESN3, SETD7, SEZ6, SEZ6L, SFR1, SFRP1, SFTPA1, SFXN2, SFXN3, SGCB, SGCD, SGIP1, SGK1, SGPP2, SGSM1, SGSM3, SH2D3C, SH2D5, SH3BGRL2, SH3BP5, SH3GL3, SH3KBP1, SH3PXD2A, SH3RF3, SHANK3, SHC1, SHC3, SHISA4, SHISA6, SHISA7, SHISAL1, SHKBP1, SHMT1, SHOX2, SIAE, SIDT1, SIDT2, SIGLEC15, SIK1, SIN3A, SIPA1L1, SIRPA, SIVA1, SIX5, SIX6, SKA1, SKA3, SKAP1, SKP2, SLBP, SLC12A5, SLC12A8, SLC13A2, SLC14A2, SLC16A12, SLC16A2, SLC16A9, SLC17A3, SLC17A6, SLC17A8, SLC18A2, SLC18A3, SLC1A2, SLC1A5, SLC22A17, SLC22A23, SLC23A2, SLC25A12, SLC25A19, SLC25A27, SLC25A37, SLC25A44, SLC26A1, SLC27A3, SLC29A1, SLC29A4, SLC2A1, SLC2A2, SLC30A6, SLC32A1, SLC35D1, SLC35E4, SLC36A1, SLC37A1, SLC38A11, SLC38A2, SLC38A4, SLC38A8, SLC39A1, SLC39A10, SLC39A11, SLC39A13, SLC39A6, SLC39A8, SLC3A1, SLC41A2, SLC43A1, SLC44A1, SLC44A2, SLC45A1, SLC45A2, SLC47A1, SLC4A10, SLC4A3, SLC4A8, SLC52A2, SLC66A3, SLC6A15, SLC6A17, SLC6A2, SLC6A6, SLC6A8, SLC71A2, SLC7A14, SLC7A2, SLC7A4, SLC7A6, SLC7A7, SLC8A1, SLC8A2, SLC8A3, SLC9A1, SLC9A6, SLC9A7, SLC9A9, SLC9B2, SLCO4A1, SLCO5A1, SLIT3, SLITRK6, SMAD5, SMAGP, SMAP2, SMARCA2, SMARCD3, SMC2, SMC4, SMG5, SMIM10, SMIM13, SMIM24, SMIM30, SMIM45, SMIM5, SMKR1, SMOC1, SMOC2, SMPD1, SMPD3, SMPDL3A, SNAP23, SNAP25, SNAP91, SNCA, SNCB, SNED1, SNPH, SNRNP25, SNRNP48, SNTG1, SNX11, SNX18, SNX2, SNX32, SNX33, SOBP, SORBS1, SORCS1, SORCS2, SORL1, SOWAHC, SOX11, SOX2, SOX4, SOX6, SP1, SP3, SP5, SPART, SPATA13, SPATC1L, SPATS2L, SPECC1, SPEG, SPINK1, SPIRE1, SPN, SPNS2, SPOCK1, SPOCK2, SPOCK3, SPON1, SPPL2A, SPR, SPRED3, SPRYD4, SPSB4, SPTAN1, SPTB, SPTBN1, SPTBN4, SRCIN1, SRGAP3, SRI, SRPX, SRRM3, SRRM4, SRSF12, SRY, SSBP3, SSH1, SSTR1, SSTR5, ST18, ST6GALNAC3, ST6GALNAC4, ST6GALNAC5, ST7, ST8SIA1, ST8SIA3, ST8SIA4, ST8SIA5, STAC, STAG1, STAP2, STARD10, STAT1, STAT2, STC1, STC2, STEAP1, STK10, STK3, STK32A, STK33, STMN1, STMN2, STMN4, STOM, STOX1, STRN4, STT3B, STX17, STX1B, STXBP1, STXBP6, SUCLG2, SULF2, SULT4A1, SUMF2, SUSD4, SUSD6, SV2A, SV2B, SYBU, SYK, SYN1, SYNE1, SYNE2, SYNGAP1, SYNGR1, SYNGR3, SYP, SYPL1, SYT11, SYT13, SYT16, SYT17, SYT2, SYT5, SYT6, SYT9, SYTL5, TACC2, TAF5, TAFA5, TAGLN3, TAMALIN, TANC2, TBC1D14, TBC1D16, TBC1D2, TBC1D32, TBC1D4, TBC1D9, TBCB, TBCC, TBCK, TBPL1, TBX15, TCAF1, TCEA2, TCEA3, TCEAL2, TCEAL5, TCEAL6, TCEAL7, TCF19, TCF3, TCIM, TCOF1, TEAD3, TECPR1, TECR, TEDC1, TEDC2, TEKT2, TENM2, TENM3, TENM4, TENT2, TENT5A, TENT5B, TERF2IP, TERT, TES, TEX264, TEX30, TFDP2, TFRC, TGDS, TGFB1, TGFB3, TGIF2, THY1, TIAM1, TICAM1, TIMCC, TIMELESS, TIMP2, TIMP3, TJAP1, TLCD1, TLCD3B, TLE1, TLE2, TLL2, TLR5, TM2D3, TM4SF4, TM6SF2, TMA16, TMCC1, TMCC2, TMED3, TMED6, TMED8, TMEFF2, TMEM106B, TMEM108, TMEM117, TMEM123, TMEM130, TMEM132A, TMEM132B, TMEM132C, TMEM132D, TMEM141, TMEM143, TMEM145, TMEM14C, TMEM150C, TMEM151B, TMEM158, TMEM161A, TMEM163, TMEM168, TMEM169, TMEM179, TMEM196, TMEM200A, TMEM229B, TMEM240, TMEM25, TMEM255A, TMEM26, TMEM45B, TMEM50B, TMEM59L, TMEM74B, TMEM87A, TMEM97, TMEM98, TMIE, TMOD1, TMOD2, TMOD3, TMPO, TMPRSS6, TMSB15A, TMSB15B, TMSB4X, TMTC1, TMX1, TMX4, TNFAIP2, TNFRSF10A, TNFRSF11B, TNFSF11, TNKS, TNN, TNP1, TNR, TNRC6A, TNS1, TOB2, TOR4A, TOX, TOX2, TOX3, TP53BP1, TP53I11, TP53INP1, TP53INP2, TPH2, TPK1, TPM4, TPMT, TPPP3, TPRKB, TPST1, TPST2, TRAF3, TRAF3IP2, TRANK1, TRERF1, TRIM14, TRIM2, TRIM29, TRIM3, TRIM32, TRIM46, TRIM56, TRIM9, TRIO, TRIP13, TRMT10A, TRMT2B, TRO, TRPA1, TRPC1, TRPC4, TRPC6, TRPM3, TRPM5, TRPM8, TRRAP, TSHZ2, TSPAN1, TSPAN11, TSPAN12, TSPAN33, TSPAN7, TSPAN9, TSPOAP1, TSPYL4, TSSC4, TTBK1, TTC21A, TTC22, TTC27, TTC9, TTC9B, TTF2, TTLL6, TTYH2, TTYH3, TUB, TUBA1A, TUBB2A, TUBB2B, TUBB3, TUBB4B, TUBB6, TUBD1, TUBG1, TUNAR, TVP23A, TWF1, TXNDC15, UBA3, UBE2O, UBQLN4, UBR1, UBXN2B, UCK1, UCN3, UCP2, UGDH, UGT3A1, UHRF1, ULK3, UNC79, UNC80, UNG, UQCRC1, URI1, USF2, USP11, UTRN, VAMP8, VASH1, VAT1, VAT1L, VAV3, VCAN, VDAC3, VGF, VPS13D, VPS29, VPS37A, VPS41, VRK2, VSIG10, VTN, VWA5A, VWA5B1, VWA5B2, VWA7, WASF1, WASF2, WDR35, WDR54, WDR62, WDR7, WFDC2, WHRN, WIPF1, WIPF3, WNT4, WNT5A, WSCD1, WSCD2, XK, XPR1, XRCC2, XRCC3, XYLT1, YEATS2, YES1, YWHAG, YWHAQ, ZBED1, ZBED5, ZBTB33, ZBTB38, ZC3H12B, ZC3H14, ZC4H2, ZCCHC12, ZCCHC18, ZDHHC13, ZDHHC14, ZDHHC15, ZDHHC2, ZDHHC4, ZDHHC5, ZDHHC8, ZFHX2, ZFP36L1, ZFP90, ZFX, ZFY, ZMAT4, ZMIZ1, ZMIZ2, ZNF195, ZNF287, ZNF292, ZNF300, ZNF365, ZNF367, ZNF395, ZNF439, ZNF440, ZNF506, ZNF585B, ZNF592, ZNF618, ZNF629, ZNF662, ZNF687, ZNF703, ZNF711, ZNF738, ZNF780B, ZNF827, ZNF880, ZNF883, ZNRF1, ZP1, ZRANB3, ZSCAN18, ZSCAN30
